Paper: PMC10070996
Source: Rummagene, which extracts columns of genes from supplementary tables. Genes are given as human symbols even where the study used another organism, and not in the table's order.

Column: Table_1.docx-2-Primers
Caption: The baseline demographics and clinical characteristics of patients with IgAVN are summarized separately in **Supplementary Tables S1, S2**  Click here for additional data file
Genes (11): UBB CDC42 STAT1 ATP5F1B PTEN TLR4 H2AC20 ITGB1 GAPDH HSPA8 UBA52

Column: Table_1.docx-4-name
Caption: The baseline demographics and clinical characteristics of patients with IgAVN are summarized separately in **Supplementary Tables S1, S2**  Click here for additional data file
Genes (32): HBA1 IFIT5 RPL39 CXCL8 RGS18 H3-3A CLC S100A12 CLDND2 USP12 CREG1 DCUN1D1 EIF3E B2M SAMD9 STIL SUMO2 MUC20 CROCC ASTN2 MC1R SPTBN5 HBA2 PAGR1 FAM241A AKR1C1 COL7A1 RNF13 IFNGR1 SULT1A3 CAPZA1 MT-CO1

Column: Table_1.docx-5-name
Caption: The baseline demographics and clinical characteristics of patients with IgAVN are summarized separately in **Supplementary Tables S1, S2**  Click here for additional data file
Genes (20): SF3B1 H2AC20 UBA52 KRAS TLR4 ITGB1 RAB5A HSPA8 XPO1 CDC42 ATP5F1B UBB LRRK2 PTPRC STAT1 RAC1 HSPA9 GAPDH PTEN HSP90AB1
